Gene lists read by software from the paper's tables and supplementary files (Rummagene). Names were converted to human gene symbols, whatever the organism studied; row order is not kept.

Genes (22): ALDH4A1, ALDH5A1, ALDH7A1, APP, ATP5MJ, ATP5PB, ATP5PD, CD9, D2HGDH, GOT2, HBA1, HBB, HDHD2, HSPD1, MAPT, NDUFB9, OXCT1, PCCA, PDHA1, PLP1, TMLHE, UQCRC1
Column: 41467_2021_27572_MOESM9_ESM.xlsx-S_Data_6-Unnamed_2
Caption: from 20 brain samples in two batches revealed 932 common succinylated peptides quantified from 2**5**  Supplementary Data 6

Genes (314): AADAT, AASS, ABAT, ABCB7, ABHD10, ABHD11, ACAA2, ACAD8, ACADM, ACADS, ACADVL, ACAT1, ACO2, ACOT13, ACOT2, ACOT7, ACOT9, ACSF2, ACTB, ACTBL2, ACTC1, AFG3L2, AK3, AK4, AKR1B1, AKR7A2, ALAD, ALB, ALDH1B1, ALDH2, ALDH4A1, ALDH5A1, ALDH6A1, ALDH7A1, ALDH9A1, ALDOA, ALDOC, APOE, APP, ATP1B1, ATP5F1A, ATP5F1B, ATP5F1C, ATP5F1D, ATP5F1E, ATP5MF, ATP5MG, ATP5MJ, ATP5PB, ATP5PD, ATP5PF, ATP5PO, AUH, BCAN, BCAT2, BCKDHA, BCKDHB, BCKDK, BPHL, BPNT1, CA5B, CALM1, CARS2, CCDC90B, CD9, CISD1, CKMT1A, CLTC, CNP, CNTN1, COL4A1, COX4I1, COX5A, COX5B, COX7A2, COX7C, CPT2, CRAT, CRMP1, CRYZ, CS, CYC1, CYCS, D2HGDH, DARS2, DBT, DCXR, DDT, DECR1, DGUOK, DHTKD1, DLAT, DLD, DLST, DPYSL2, DUT, ECH1, ECHDC1, ECHS1, ECI1, ECI2, ENO1, ENO2, ERI3, ETFA, ETFB, ETFDH, FAHD1, FAHD2A, FAM185A, FDPS, FH, FHIT, GAPDH, GATD3, GATM, GCDH, GCSH, GFAP, GFM2, GLS, GLUD1, GLUD2, GNAO1, GOT2, GPD1L, GPX1, GRHPR, GSR, GSTK1, GSTZ1, H2AC4, H2BC5, H3-3A, H4C1, HADH, HADHA, HADHB, HAPLN1, HAPLN2, HARS2, HBA1, HBB, HBD, HDHD2, HDHD3, HIBADH, HIBCH, HK1, HMGCL, HSD17B10, HSD17B8, HSDL2, HSPA9, HSPD1, HSPE1, IARS2, IBA57, IDH2, IDH3A, IDH3B, IDH3G, ISOC2, IVD, KARS1, KRT1, KYAT3, L2HGDH, LETMD1, LONP1, LRPPRC, MAOB, MAPT, MARS2, MBP, MCCC1, MCCC2, MCEE, MCU, MCUR1, MDH2, ME2, ME3, MECR, MGST3, MIF, MMAB, MMUT, MOCS1, MOG, MT-ATP6, MT-ATP8, MTHFD2L, NADK2, NARS2, NAXD, NAXE, NCAM1, NDUFA10, NDUFA5, NDUFA9, NDUFAB1, NDUFB3, NDUFB6, NDUFB9, NDUFC1, NDUFS1, NDUFS3, NDUFV1, NDUFV2, NEFL, NFASC, NFS1, NIPSNAP1, NIPSNAP2, NIPSNAP3A, NIPSNAP3B, NIT1, NLRX1, NNT, NPEPPS, NT5C, NT5DC3, NUBPL, OGDH, OGDHL, OXCT1, OXSM, PARK7, PC, PCCA, PCCB, PDHA1, PDHB, PDHX, PDK3, PDPR, PEBP1, PFKP, PHB1, PHB2, PITRM1, PLP1, PLPBP, PNPO, PNPT1, PPA2, PPIF, PRDX3, PRDX5, PTRH1, QDPR, REXO2, RIDA, SARS2, SDHA, SDR39U1, SFXN1, SFXN3, SFXN4, SHMT2, SLC25A1, SLC25A12, SLC25A22, SLC25A24, SLC25A3, SLC25A4, SLC25A5, SLC25A6, SOD2, SPATA20, SPTAN1, SQOR, SSBP1, STOML2, SUCLA2, SUCLG1, SUPV3L1, TATDN1, THEM4, THNSL1, TMLHE, TNR, TPI1, TRAP1, TRMT1, TRNT1, TST, TUBA1A, TUBA4A, TUBA8, TUBB2A, TUBB3, TUBB4A, TUBB4B, TUBB6, TUFM, TXNRD2, UQCRB, UQCRC1, UQCRC2, UQCRH, UQCRQ, VCAN, VDAC1, VDAC2, VDAC3, VWA8, WARS2, YARS2, YWHAB, YWHAG, YWHAH, YWHAZ
Column: 41467_2021_27572_MOESM5_ESM.xlsx-S_Data_2-Unnamed_4
Caption: role of succinylation in cell function, subcellular localization analysis of 314 succinylated proteins in **2**  Supplementary Data 2

Paper: PMC8748865
